Source: Rummagene, which extracts columns of genes from supplementary tables. Genes are given as human symbols even where the study used another organism, and not in the table's order.

Genes (6): FOXP3, CD68, CD8A, PTEN, CD163, CD4
Column: 12885_2021_8636_MOESM1_ESM.docx-0-Target
Caption: Medical Systems, Inc. equipment following standardized dilutions and reaction conditions for each antibody (Table **S1**)  Additional file 1 : Table S1. Characteristics of antibodies used and standardization of immunohistochemical reactions. Figure S1. Microscopic analysis of the tumor infiltrating lymphocytes. A - Triple-negative breast carcinoma rich in lymphocytes. B - Triple-negative breast carcinoma without peritumoral lymphocytes. H&E staining. 100x magnification. Figure S2. PD-L1 expression on stromal and tumor cells. A - PD-L1 membrane staining in stromal cells (macrophages). 400x magnification. B - PD-L1 membrane staining in tumor cells. Brown coloration indicates PD-L1 expression (immunohistochemistry with DAB). 400x magnification. Figure S3. PTEN expression in tumor cells. Strong PTEN cytoplasmic expression in tumor cells. Brown coloration indicates PTEN expression (immunohistochemistry with DAB). 100x magnification. Figure S4. CD8 expression in stromal cells. Moderate infiltrate by CD8 lymphocytes at tumor board. Brown coloration indicates CD8 expression (immunohistochemistry with DAB). 100x magnification. Figure S5. CD163 expression in stromal cells. Macrophages expressing cytoplasmic CD163 with a granular pattern. Brown coloration indicates CD163 expression (immunohistochemistry with DAB). 100x magnification. Figure S6. CD68 expression in stromal cells. Dense macrophagic infiltration with cytoplasmic CD68 expression on the right core. The core on the left side shows a few cells expressing CD68. Brown coloration indicates CD68 expression (immunohistochemistry with DAB). 100x magnification. Figure S7. CD20 expression in stromal cells. Lymphocytes with strong membranal CD20 expression in tumor stroma. Brown coloration indicates CD20 expression (immunohistochemistry with DAB). 100x magnification. Figure S8. FOXP3 expression in stromal cells. Rare lymphocytes with FOXP3 nuclear expression. Brown coloration indicates CD20 expression (immunohistochemistry with DAB). 400x magnification. Figure S9. CD4 expression in stromal cells. Intense infiltrate by CD4 lymphocytes at tumor board. Brown coloration indicates CD4 expression (immunohistochemistry with DAB). 100x magnification. Figure S10. Overall survival curves according to labeling for PD-L1 in the stroma (> 5% or ≤ 5%). Survival curves were calculated using the Kaplan-Meier method and compared by the log-rank method. The vertical strokes in the curves represent censored cases. Figure S11. Overall survival curves according to PD-L1 expression in tumor cells. Survival curves were calculated by the Kaplan-Meier method and compared by the log-rank test. Figure S12. Overall survival curves according to the number of CD8 positive cells. Survival curves were calculated by the Kaplan-Meier method and compared by the log-rank test. Figure S13. Overall survival curves according to the number of CD4 positive cells. Survival curves were calculated using the Kaplan-Meier method and compared by the log [...]

Paper: PMC8343973
